Paper: PMC3601504
Gene lists read by software from the paper's tables and supplementary files (Rummagene). Names were converted to human gene symbols, whatever the organism studied; row order is not kept.

Column: jocmr-05-75.nxml--Location_of_C-spine_Fractures
Caption: 1.00 - 1.36; male gender: OR 91.57, P = 0.002, 95%CI 5.52 - 1,516.40. **Table 6**  List of C-Spine Trauma Patients With Intracranial Pathology due to GLFC5C2C1C3C7C4
Genes (6): C2, C3, C4A, C5, C6, C7

Column: jocmr-05-75.nxml--C-spine_Fractures
Caption: 1.00 - 1.36; male gender: OR 91.57, P = 0.002, 95%CI 5.52 - 1,516.40. **Table 6**  List of C-Spine Trauma Patients With Intracranial Pathology due to GLFC5C2C1C3C7C4
Genes (5): C2, C3, C4A, C5, C7
